Paper: PMC6941976
Gene lists read by software from the paper's tables and supplementary files (Rummagene). Names were converted to human gene symbols, whatever the organism studied; row order is not kept.

Column: 41541_2019_151_MOESM11_ESM.xlsx-Readme-Unnamed_1
Caption: orthologies (87% of recovery). These gene identifiers were used to create a gmt file (https://software.broadinstitute.org/cancer/software/gsea/wiki/index.php/Data_formats#GMT:_Gene_Matrix_Transposed_file_format_.28.2A.gmt.2**9**)  Supplementary data set 9
Genes (13): KIR2DL1 KIR2DL2 KIR2DL3 KIR2DL4 KIR2DL5A KIR2DS1 KIR2DS2 KIR2DS3 KIR2DS4 KIR2DS5 KIR3DL1 KIR3DL3 KIR3DS1
